Paper: PMC7452063
Source: Rummagene, which extracts columns of genes from supplementary tables. Genes are given as human symbols even where the study used another organism, and not in the table's order.

Column: mmc1.docx-1-Gene_mouse
Caption: Multimedia component 1
Genes (7): CCR7, GAPDH, IL10, IL1RN, IL4, IL6, MRC1
